Paper: PMC9933184
Gene lists read by software from the paper's tables and supplementary files (Rummagene). Names were converted to human gene symbols, whatever the organism studied; row order is not kept.

Column: ao3c00112.nxml--gene_id
Caption: Typo in **Table 1**  Enzymes That Regulate H4K20 MethylationaKMT5AMMSETKMT5BKMT5CSMYD3SMYD5KDM7BLSD1KDM9RAD23ARAD23BKDM7C
Genes (12): SMYD3, SMYD5, KDM1A, PHF2, RAD23A, KMT5B, PHF8, RAD23B, RSBN1, NSD2, KMT5A, KMT5C
